Paper: PMC7124256
Gene lists read by software from the paper's tables and supplementary files (Rummagene). Names were converted to human gene symbols, whatever the organism studied; row order is not kept.

Column: mmc1.doc-0-Gene
Caption: Supplementary data
Genes (5): CCR1, HSPD1, OAS1, PRNP, SERPINH1

Column: main.nxml--Gene
Caption: expression of 50 genes (58 transcripts), which were classified into nine biologic function categories (**Table 3**)  Genes differentially expressed in alveolar macrophages of allergic asthmatic subjects in comparison with control subjectsCell growth and proliferationCDKN1BRREB1Genetic transcription and translationDICER1MRPL18PAIP1PHF3RNF6SFRS3SP3UPF3AImmune signaling molecules* CCR1205099_s_atCYTIP* OAS1* PRNPSAMSN1Immune and stress responsesBAG3DNAJB1DNAJB4DUSP1DUSP6GADD45BHSPA1AHSPA1BHSPA6117_atHSPCB* HSPD1200807_s_atHSPH1208744_x_at* SERPINH1STIP1Intracellular signaling moleculesCALUINSIG1201627_s_atPEX6YWHAZMetabolic enzymesGNPTABLIMK1MAT2ANQO2RNASE6SCD211708_s_atTPP1Structural proteinsDOCK4HIST2H2AA3 HIST2H2AA4MFN1Transmembrane proteinsAPPLDLR217173_s_atMSR1211887_x_atSLC16A3SLC7A5Vesicle transportEXOC5RAB5C
Genes (44): APP, BAG3, CALU, CDKN1B, CYTIP, DICER1, DNAJB1, DNAJB4, DOCK4, DUSP1, DUSP6, EXOC5, GADD45B, GNPTAB, HSP90AB1, HSPA1A, HSPA1B, HSPA6, HSPH1, INSIG1, LDLR, LIMK1, MAT2A, MFN1, MRPL18, MSR1, NQO2, PAIP1, PEX6, PHF3, RAB5C, RNASE6, RNF6, RREB1, SAMSN1, SCD, SLC16A3, SLC7A5, SP3, SRSF3, STIP1, TPP1, UPF3A, YWHAZ
